Paper: PMC12071843
Source: Rummagene, which extracts columns of genes from supplementary tables. Genes are given as human symbols even where the study used another organism, and not in the table's order.

Column: ijms-26-04012.nxml-Table_1-Gene_Name
Genes (58): ACTL6B ACTR2 ADAMTSL4 ANKRD1 AP3B2 BTG2 CARNMT1 CDC25A CEP15 CHGA CHGB CHRNB2 CNNM1 CPLX1 DLX2 DPY19L1 ERO1A F11R GFPT1 GPR3 INIP ITGA5 KCNC3 KCNQ2 LIMA1 LMLN MAPK8IP1 MAPK8IP2 MOSPD3 MPC1 NEFH NFE2L2 PAX5 PDCD4 PHF21B PLEKHB2 PODXL2 POLR3G REEP5 RELL2 RPS6KA4 RUNDC3A SBK1 SCAMP5 SCG3 SERPINB9 SNCB STMN3 SVOP SYP TIMM10 TLCD3B TRIP11 UEVLD UNC79 VASP WWTR1 XKR7

Column: ijms-26-04012.nxml-Table_1-ID
Genes (59): ACTL6B ACTR2 ADAMTSL4 ANKRD1 AP3B2 BTG2 CARNMT1 CCDC92B CDC25A CEP15 CHGA CHGB CHRNB2 CNNM1 CPLX1 DLX2 DPY19L1 ERO1A F11R GFPT1 GPR3 INIP ITGA5 KCNC3 KCNQ2 LIMA1 LMLN MAPK8IP1 MAPK8IP2 MOSPD3 MPC1 NEFH NFE2L2 PAX5 PDCD4 PHF21B PLEKHB2 PODXL2 POLR3G REEP5 RELL2 RPS6KA4 RUNDC3A SBK1 SCAMP5 SCG3 SERPINB9 SNCB STMN3 SVOP SYP TIMM10 TLCD3B TRIP11 UEVLD UNC79 VASP WWTR1 XKR7

Column: ijms-26-04012.nxml-Table_2-Gene_Symbol
Genes (40): ACTB ALB ATXN2 BANF1 C18orf63 CCDC22 CLTC FLG GAPDH GRN H2AC20 H2AX H2BC21 HMGA2 HSPA9 KCTD3 MYH10 MYH9 MYL12B MYL6 RPL13 RPL15 RPL27A RPL35 RPL36AL RPL39 RPS11 RPS13 RPS14 RPS15 RPS18 RPS23 RPS24 RPS25 RPS29 RPS3 RPS4Y2 RPS6 SRXN1 WDFY1

Column: ijms-26-04012.nxml-Table_2-ENSEMBL_Gene_ID
Genes (38): ACTB ALB ATXN2 BANF1 C18orf63 CCDC22 CLTC FLG GAPDH GRN H2AC20 H2AX H2BC21 HMGA2 HSPA9 KCTD3 MYH10 MYH9 MYL12B MYL6 RPL13 RPL15 RPL27A RPL35 RPL36AL RPL39 RPS11 RPS13 RPS14 RPS15 RPS23 RPS24 RPS29 RPS3 RPS4Y2 RPS6 SRXN1 WDFY1

Column: ijms-26-04012.nxml-Table_3-Gene_Symbol
Genes (35): ACTB AFF1 ALB ALPK2 ATP10B ATXN2 C18orf63 C1R CCDC22 CCDC25 DSC1 DST FAM228B FLG GRN HBE1 HNRNPAB KIAA0232 LAMA5 LILRB3 MGAT5B MORC4 NPAP1 PABPN1L POTEE POTEF RECQL4 RP1L1 RPL26 RPS25 SMARCD2 SMIM35 SORBS1 SPTAN1 TRIM41

Column: ijms-26-04012.nxml-Table_3-ENSEMBL_Gene_ID
Genes (32): ACTB AFF1 ALB ALPK2 ATP10B ATXN2 C18orf63 C1R CCDC22 CCDC25 DSC1 DST FAM228B FLG GRN HBE1 HNRNPAB KIAA0232 LAMA5 MGAT5B MORC4 NPAP1 POTEE POTEF RECQL4 RP1L1 RPL26 SMARCD2 SMIM35 SORBS1 SPTAN1 TRIM41
